Source: Rummagene, which extracts columns of genes from supplementary tables. Genes are given as human symbols even where the study used another organism, and not in the table's order.

Genes (10): ATP5PF, C7, CENPX, F8, F9, GPANK1, MAB21L3, MSH5, TWF1, UBA7
Column: nihms-2057313.nxml-Table_2-Selected_Clones

Genes (26): ACKR2, ARHGEF15, ATP5PF, BAG6, C12orf57, C3, C4A, C6orf47, C7, CD80, CENPX, DIO2, F3, F5, F7, F8, F9, GPANK1, HMX1, MAB21L3, MSH5, PLEKHM1, RLN2, SEMA4D, TWF1, UBA7
Column: NIHMS2057313-supplement-supplemental_figure_1.docx-0-Nanobody_Name

Paper: PMC11852565
